Source: Rummagene, which extracts columns of genes from supplementary tables. Genes are given as human symbols even where the study used another organism, and not in the table's order.

Genes (8): CD14 IL17A CD4 CD8A FCGR3B KCNN4 KCNA3 GAPDH
Column: v1.xml-Table_2-Primer

Paper: PMC4216648
